Paper: PMC6962594
Source: Rummagene, which extracts columns of genes from supplementary tables. Genes are given as human symbols even where the study used another organism, and not in the table's order.

Column: physiolgenomics.00077.2019.nxml--Gene_Symbol
Caption: disease in logistic regression models adjusted for age, sex, and known cardiovascular risk factors (**Table 6**)  Association of risk factors with HF, ACS, CCHD, and healthy controlsBDNFMYH11CD36CHI3L1ATP6V0ODACADL
Genes (20): IGFBPL1, CXCR4, SCARA3, FABP5, CHI3L1, MYH11, S100A9, TM4SF19, TREM1, MYLK, TTLL7, FIBIN, TRIM36, MMP7, CD36, ACADL, MYOCD, BDNF, SPP1, ATP6V0D2

Column: physiolgenomics.00077.2019.nxml--Associated_Gene_Name
Genes (13): ADAM29, PTP4A3, SLC25A34, PRDM16, CACNA1S, HAND2, CNIH3, AFAP1L1, LRRC28, KTN1, KCNB2, MBL2, SNX20

Column: physiolgenomics.00077.2019.nxml--Selected_Protein
Genes (17): MYH11, BDNF, FABP5, CHI3L1, MYLK, SCARA3, TM4SF19, CXCR4, IGFBPL1, SPP1, MYOCD, MMP7, TTLL7, CD36, ATP6V0D2, TREM1, S100A9

Column: physiolgenomics.00077.2019.nxml--Risk_factor
Genes (5): CD36, CHI3L1, ACADL, MYH11, BDNF
